Paper: PMC9169327
Gene lists read by software from the paper's tables and supplementary files (Rummagene). Names were converted to human gene symbols, whatever the organism studied; row order is not kept.

Column: 12916_2022_2400_MOESM1_ESM.docx-1-Nearby_gene
Caption: reliability of screening methods for prostate, lung, colorectal, and ovarian cancer, which randomly recruited **1**  Additional file 1: Appendix S1. Supplementary methods. Table S1. Characteristics of the study subjects for GWAS. Table S2. Summary of the 19 GWAS-identified SNPs associated with lung cancer. Table S3. Association between age-specific BMI and NSCLC risk. Table S4. Sensitivity analysis for the association between BMI trajectory and NSCLC risk. Table S5. Association of sPRSGWAS and wPRSGWAS with NSCLC risk. Table S6. Interaction analysis between age-specific BMI and the sPRSGWAS. Table S7. Interaction analysis between age-specific BMI and the wPRSGWAS. Table S8. Summary of four independent SNPs identified by GWIA. Table S9. Sensitivity analyses for the interaction between BMI trajectory and rs79297227, rs2336652, rs16018 and rs79297227. Table S10. Single-nucleotide polymorphisms used as instrumental variables in the multivariable Mendelian randomization analyses of BMI trajectory. Table S11. Sensitivity analysis of the relationship between BMI trajectory and lung cancer using one-sample Mendelian randomization. Table S12. Interaction analysis between age-specific BMI/BMI trajectories and the sPRSGWIA. Table S13. Interaction analysis between age-specific BMI/BMI trajectories and the wPRSGWIA. Figure S1. Stratification analysis for age-specific BMI and BMI trajectory on NSCLC risk by sex. Figure S2. Stratification analysis for age-specific BMI and BMI trajectory on NSCLC risk by smoking status. Figure S3. Stratification analysis for age-specific BMI and BMI trajectory on NSCLC risk by histological type. Figure S4. Association of multivariate-adjusted NSCLC risk with BMI trajectories according to PRSGWIA categories. Figure S5. Circle Manhattan Plot for interaction analysis between SNPs and BMI trajectory in regard to NSCLC risk. Figure S6. Analysis of the four loci and related gene expression in lung tissue
Genes (16): CLPTM1L GATA3 CDKN2B MTMR3 RAD52 ACVR1B BPTF TP63 MPZL3 TERT CHRNA5 NRG1 SECISBP2L CHRNA3 AK5 NR1H4
